Paper: PMC7110733
Gene lists read by software from the paper's tables and supplementary files (Rummagene). Names were converted to human gene symbols, whatever the organism studied; row order is not kept.

Column: 12935_2020_Article_1183.nxml--Description
Caption: explore the relationship between CLEC3B and immune infiltrating cells of ADC and SCC (Table **6**)  Correlation analysis between CLEC3B and relate genes and markers of immune cells in TIMERCorCD8+ T cellCD8BCD45T cell (general)CD3ECD2B cellCD79ACD27CD20MonocyteCD115 (CSF1R)TAMCD68IL10M1 MacrophageCD80IRF5IL6CD64 (FCGR1A)M2 MacrophageCD206VSIG4MS4A4ANeutrophilsCD11b (ITGAM)CD15Natural killer cellKIR2DL3KIR3DL1KIR3DL2CD56CD335 (NKp46)Dendritic cellBDCA-3 (CD141)BDCA-4 (NRP1)CD123CD11c (ITGAX)Th1STAT4STAT1Th2STAT6IL13TfhIL21Th17IL17ARORγtTregCD25CCR8STAT5BT cell exhaustionCTLA4LAG3TIM-3 (HAVCR2)GZMB
Genes (32): CCR8 CD2 CD27 CD3E CD68 CD79A CD80 CD8B CTLA4 FUT4 GZMB IL10 IL13 IL17A IL21 IL3RA IL6 IRF5 KIR2DL3 KIR3DL1 KIR3DL2 LAG3 MRC1 MS4A4A NCAM1 PTPRC STAT1 STAT4 STAT5B STAT6 STIM1 VSIG4

Column: 12935_2020_1183_MOESM4_ESM.docx-0-Sample_no
Caption: A lung cancer tissue microarray LAC-1**4**  Additional file 4: Table S3. Clinical information of 34 lung cancer samples of tissue microarray (LAC-1403)
Genes (19): FAU HTR1E PSMD1 RPS13 RPS15 RPS16 RPS17 RPS18 RPS19 RPS20 RPS21 RPS23 RPS24 RPS25 RPS26 RPS27 RPS28 RPS29 RPS5
